Paper: PMC5466385
Gene lists read by software from the paper's tables and supplementary files (Rummagene). Names were converted to human gene symbols, whatever the organism studied; row order is not kept.

Column: ijmm-40-01-0121.nxml--Gene_name
Caption: plus TNNI3 (p.Arg145Gly), PRKAG2 (p.Gly100Ser) plus MYBPC3 (p.Lys1209Serfs*28), and TNNI3 (p.Glu124Gln) plus GLA (p.Trp47*) (**Table III**)  Mutations identified in target genes of the patients with HCMMYH7MYH6SCN5AMYBPC3TNNI3TAZPRKAG2GLA
Genes (7): SCN5A, TNNI3, MYH7, GLA, MYH6, PRKAG2, MYBPC3
